Paper: PMC8471673
Gene lists read by software from the paper's tables and supplementary files (Rummagene). Names were converted to human gene symbols, whatever the organism studied; row order is not kept.

Column: biomedicines-09-01167.nxml--NGS-Identified_Mutated_Gene
Caption: 21 (28% of 75; 8.8% of all 240 samples) additional somatic mutations were identified (**Table 1**)  Somatic mutations identified in unilateral primary aldosteronism by customized targeted next-generation sequencingATP1A1ATP2B3CACNA1DCACNA1HCLCN2CTNNB1
Genes (6): ATP1A1, ATP2B3, CACNA1D, CACNA1H, CLCN2, CTNNB1
